Paper: PMC6261976
Gene lists read by software from the paper's tables and supplementary files (Rummagene). Names were converted to human gene symbols, whatever the organism studied; row order is not kept.

Column: fpsyg-09-02192.nxml--G-clef
Caption: Table **3**  List of unreadable note names in the single-note conditionPresented noteC7C3D7D3E3E7F3G6A6B6
Genes (6): C7, TWF1, DIO3, CLIC1, C3, F3
